Paper: PMC11583743
Source: Rummagene, which extracts columns of genes from supplementary tables. Genes are given as human symbols even where the study used another organism, and not in the table's order.

Column: 12879_2024_10224_MOESM3_ESM.xlsx-S2_Table-Unnamed_1
Genes (41): CXCL10, CCL20, CCL19, TNFSF14, IFNG, CCL7, TGFA, CXCL8, CXCL9, IL6, CSF1, CCL3, LIFR, TNF, HGF, SULT1A1, TNFRSF9, CCL13, AXIN1, SLAMF1, CD40, KITLG, CXCL11, GDNF, CD8A, IL17A, SIRT2, ADA, S100A12, OSM, CCL23, LIF, CDCP1, TNFRSF11B, IL18, CD5, IL10RB, IL7, TNFSF11, CD274, CXCL5

Column: 12879_2024_10224_MOESM4_ESM.xlsx-S3_Table-Unnamed_1
Genes (44): CD274, IL17A, CD40, ADA, CX3CL1, CXCL9, LIFR, CXCL8, IL6, TGFA, OSM, TNFRSF9, CXCL1, SLAMF1, CD8A, GDNF, AXIN1, CSF1, STAMBP, CDCP1, CD5, IL7, CXCL11, CCL3, SULT1A1, CCL19, IL10RB, LIF, TNF, CCL4, IL18, CCL23, CCL7, CXCL10, IFNG, IL12B, SIRT2, S100A12, CCL20, TNFRSF11B, TNFSF14, HGF, LTA, KITLG
